Gene lists read by software from the paper's tables and supplementary files (Rummagene). Names were converted to human gene symbols, whatever the organism studied; row order is not kept.

Genes (210): ADD1 AFAP1 AHNAK AKAP13 AKNA ALDOA ALKBH5 AMPD2 ANLN AP3D1 ARHGAP15 ARHGAP30 ARHGAP35 ARHGEF18 ARHGEF7 ATP11C ATRX ATXN2 BACH2 BCOR BLTP3B CAD CAMK4 CARHSP1 CASS4 CBX3 CCR6 CCT2 CD2AP CD4 CD8A CDK16 CDK2 CDR2 CEP170 CIT CSDE1 CTR9 CYSLTR2 DAPK2 DAPP1 DDX39A DHX34 DMTN DOCK10 EIF4B EIF5B ENO1 ENO2 ENSA EOMES EPB41 EPB41L2 ESYT2 EVL FHL1 FLNA FTH1 FTSJ3 GAB2 GART GLRB GLYR1 GOLGB1 GPR156 GPRIN3 GPSM3 GSK3B H1-10 H1-2 H1-4 HCLS1 HDGFL2 HIVEP3 HJURP HMGA1 HMGB2 HNRNPC HNRNPK HOPX HUWE1 IARS1 ICAM2 IL16 IRF2 ITGA4 ITGAL IWS1 JAK3 JUN KCNAB2 KIF21A KSR1 LARP1 LAT LAYN LEO1 LIME1 LMNA LNPEP LPAR5 LSP1 LYST MAP1A MAPK14 MAPK3 MAPK8IP3 MAPRE2 MARCKSL1 MARS1 MAST4 MCM7 MICAL2 MKI67 MLLT1 MSH6 MTFR1L MYO1E MYO1G NCAPH2 NFATC2 NHERF1 NIBAN2 NPM1 NR3C1 NUCKS1 ORC1 P2RY8 PA2G4 PAG1 PAICS PAK2 PARP8 PDCD4 PDCD5 PDLIM2 PGK1 PKM PLCG1 PLEC PLEK PLEKHO2 PPHLN1 PPME1 PRKCB PRKCD PRKRA PSIP1 PTPN6 RAP1GAP2 RASAL3 RCSD1 RGS19 RHBDF2 RIPOR2 RPL12 RPL4 RPS28 RPS6 RRM2 SAMHD1 SAMSN1 SATB1 SCML4 SELPLG SERF2 SLC16A1 SLC2A1 SLC66A2 SMAP2 SMC5 SNAP23 SORBS3 SP100 SP140 SPEN SPN SPTBN1 SRRM2 SRSF1 SSH1 STAT5B STK10 STMN1 SUB1 SVIL SYNE1 SYTL2 TAGAP TMC8 TNFAIP3 TNFRSF11A TNFRSF18 TOP2A TP53I11 TPI1 TPX2 TRIM56 TSC22D4 TXNIP UBA1 UBR4 UFD1 USP14 VANGL1 VDAC1 WIPF1 ZFP36L1 ZNF22 ZNF652
Column: 41423_2026_1475_MOESM1_ESM.docx-0-Gene_Symbol

Paper: PMC13723621
